Paper: PMC4964517
Source: Rummagene, which extracts columns of genes from supplementary tables. Genes are given as human symbols even where the study used another organism, and not in the table's order.

Column: ijms-17-01144.nxml--Subclasses
Caption: nine genes and are classified into three sub-classes based on their requirements for activation (**Table 1**)  The different subclasses of PKC. The associated genes and cofactors and their presence in (+) and absence from (−) melanocytes are listedClassicalPRKCBPRKCGNovelPRKCQPRKCEPRKCHAtypicalPRKCZ
Genes (6): PRKCG, PRKCQ, PRKCH, PRKCZ, PRKCB, PRKCE
